Paper: PMC11830181
Source: Rummagene, which extracts columns of genes from supplementary tables. Genes are given as human symbols even where the study used another organism, and not in the table's order.

Column: 12864_2025_11346_MOESM7_ESM.xlsx-Sheet1-Unnamed_0
Genes (13): CCL11, S100A9, NOS2, CD38, CCL20, REG1A, CD55, ANXA1, LCN2, OLFM4, SLC26A3, NPY, CCL21
